Paper: PMC3116154
Gene lists read by software from the paper's tables and supplementary files (Rummagene). Names were converted to human gene symbols, whatever the organism studied; row order is not kept.

Column: eji0041-1652.nxml--Unnamed_0
Caption: Ig-like receptors (KIRs) including KIR2DS2, KIR2DS3, KIR3DS1, and KIR2DL4, the ligand specific for HLA-G (**Table 2**)  Tr1-cell lines express activating KIRsa)KIR2DL4KIR2DS1KIR2DS2KIR2DS3KIR2DS4KIR2DS5KIR3DS1
Genes (7): KIR2DS1, KIR2DL4, KIR3DS1, KIR2DS4, KIR2DS2, KIR2DS3, KIR2DS5
